Paper: PMC3199758
Source: Rummagene, which extracts columns of genes from supplementary tables. Genes are given as human symbols even where the study used another organism, and not in the table's order.

Column: 1477-7827-9-107.nxml--Gene_name
Caption: by at least 1.5-fold between the two groups. We thereby identified a total of 2**4**  The most highly differentially expressed genes common to pre-eclampsia and FGRUp-regulated genesLEPCGBCGB5CGB1CGB7CGB2HTRA4CRHPAPPA2NTRK2CPFLT1HTRA1QPCTENGDown-regulated genesACOXLGSTA3HIST1H1TFAM26DSNORD116CATSPERBWNT2MUC15SH3TC2C12orf39TMEM136ZNF554APLNNAALADL2ZNF429
Genes (28): CGB2, ZNF554, QPCT, NAALADL2, HTRA4, NTRK2, SPX, APLN, CP, H1-6, GSTA3, FLT1, PAPPA2, CGB1, SH3TC2, WNT2, ZNF429, CRH, CATSPERB, ACOXL, ENG, TLCD5, CGB7, MUC15, HTRA1, CGB5, LEP, CALHM4
